Paper: PMC12650030
Gene lists read by software from the paper's tables and supplementary files (Rummagene). Names were converted to human gene symbols, whatever the organism studied; row order is not kept.

Column: biomedicines-13-02640.nxml-Table_6-Prognostic_Genes
Genes (10): C3AR1, CLCF1, EDNRB, HTR7, IGF2, KCNN4, NTRK1, OSMR, RETN, SLC18A3
